Paper: PMC12689755 (part 2 of 2)
Gene lists read by software from the paper's tables and supplementary files (Rummagene). Names were converted to human gene symbols, whatever the organism studied; row order is not kept.

Column: 10875_2025_1961_MOESM7_ESM.xlsx-Classical_monocyte-gene
Genes (372): ACADVL ACAP2 ACER3 ACSL1 ACTN1 ADPGK AGFG1 AGO1 AGO3 AGTPBP1 AHNAK AHR ALDH1A1 ALDH2 ANKLE2 ANPEP AOAH AP1S2 AP5B1 APLP2 APOBR ARHGAP26 ASGR1 ASGR2 ATP13A3 ATP6AP2 ATP6V0A1 ATP6V1A ATP6V1B2 ATXN1 ATXN2L BAZ2B BCKDK BCL6 BHLHE40 BLVRB BST1 BTAF1 C9orf72 CAMKK2 CARD19 CCDC88A CCDC88B CCPG1 CCR1 CD14 CD163 CD1D CD302 CD36 CD4 CD46 CD84 CD93 CEBPD CES1 CKAP4 CLEC12A CLEC4E CLMN COMT CPD CPEB4 CPSF2 CREB1 CREB5 CREG1 CRISPLD2 CSF2RB CSF3R CTBS CTSB CTSD CTSH CTSS CWC25 CXXC5 CYP1B1 DCP2 DDX60L DEF8 DENND1A DIAPH1 DIAPH2 DICER1 DMXL2 DOK3 DPYD DYNC1LI2 EAF1 EDEM3 EHD4 EIF4G1 EMB EMD EMILIN2 ENTPD1 EPB41L3 ETS2 EVI2B EVI5 EXOC3 F13A1 FAM133B FAM91A1 FAR1 FBXL5 FCAR FCGR2A FCN1 FGD4 FKBP5 FNDC3B FOSL2 FOXO3 FPR1 FURIN GABARAP GABARAPL1 GAS7 GASK1B GCA GIMAP4 GLT1D1 GM2A GNAQ GNB4 GPATCH2L GPCPD1 GSN H2AC20 H4C3 HBEGF HDLBP HGS HIF1A HK3 HMGXB4 HSPA5 HTT IGF2R IL13RA1 IL17RA IRAK3 IREB2 IRS2 ITGAM IVNS1ABP JDP2 KCTD12 KDM7A KIAA0319L KIF13A KLF10 KLHL24 LACTB LAMP2 LAT2 LBR LGALS3 LGALS8 LILRB3 LPAR6 LRP1 LRRK2 LTB4R LUC7L3 LYZ MAFB MAN2C1 MAP3K1 MAP3K3 MAP4K4 MAP7D1 MAPK14 MARCHF1 MARK3 MCL1 MCTP1 MDM2 MEGF9 MGST1 MICAL2 MKLN1 MLKL MNDA MPP1 MPP7 MS4A6A MT-ND1 MT-ND2 MT-ND3 MT-ND6 MTMR3 MXD1 MYADM MYH9 MYO5A MYO9B NACC2 NAIP NARS1 NBPF14 NBPF19 NCF2 NDUFA13 NFIL3 NFKB2 NHSL2 NIN NKIRAS2 NLRP12 NLRP3 NOTCH2 NRGN NUP214 OSCAR P2RX4 P2RX7 P2RY13 PADI4 PAFAH1B2 PARP8 PAXBP1 PCNX1 PDK4 PELI1 PEPD PER1 PHC2 PHF20L1 PHKB PIAS1 PKM PLAUR PLBD1 PLCB1 PLCB2 PLCG2 PLD3 PLEC PLEKHO2 PLIN2 PLIN3 PLK3 PLXDC2 POLK POLR2J3 PPFIA1 PPIF PRKAG2 PRKCD PTAFR PTAR1 PYGL QPCT RAB11FIP1 RAB27A RAB3D RAF1 RBM25 RBM47 RBM5 RBP7 RCBTB2 RETN RFLNB RILPL2 RLIM RNASE2 RNF144B RNPEP ROCK1 RREB1 RRP12 RRP7A S100A12 S100A8 S100A9 SAMSN1 SAP30 SCPEP1 SEMA4A SERTAD2 SGK1 SGK3 SHTN1 SIRPA SIRPB1 SKAP2 SLA SLC11A1 SLC12A6 SLC24A4 SLC25A37 SLC2A3 SLC43A2 SLC44A1 SLC71A2 SMARCD3 SNRNP70 SNX13 SNX29 SOAT1 SPAG9 SPECC1 SPG11 SPNS1 SPTLC2 STAB1 STX11 SULT1A1 SYK TACC3 TALDO1 TAOK1 TBC1D9 TCOF1 TET3 TFEC TGFBI THBS1 THEMIS2 TIMP2 TKT TLE3 TLR2 TLR4 TM2D1 TMBIM4 TMEM127 TMEM154 TMEM170B TMEM205 TMEM91 TNFRSF1A TOM1 TPD52L2 TPM4 TREM1 TRIB1 TRPC4AP TRPS1 TSEN34 TTC7A TXNIP U2AF1 UBALD2 UBE2W UBR4 UBXN11 USP4 VCAN VCP VIM VMP1 VNN2 WASHC4 WDFY2 WDFY3 YIPF4 ZC3H18 ZDHHC20 ZDHHC7 ZFYVE16 ZMYM2 ZNF207 ZNF385A ZNF394 ZNF467 ZNF518A ZSWIM6

Column: 10875_2025_1961_MOESM7_ESM.xlsx-Classical_monocyte-THBS1
Genes (371): ACADVL ACAP2 ACER3 ACSL1 ACTN1 ADPGK AGFG1 AGO1 AGO3 AGTPBP1 AHNAK AHR ALDH1A1 ALDH2 ANKLE2 ANPEP AOAH AP1S2 AP5B1 APLP2 APOBR ARHGAP26 ASGR1 ASGR2 ATP13A3 ATP6AP2 ATP6V0A1 ATP6V1A ATP6V1B2 ATXN1 ATXN2L BAZ2B BCKDK BCL6 BHLHE40 BLVRB BST1 BTAF1 C9orf72 CAMKK2 CARD19 CCDC88A CCDC88B CCPG1 CCR1 CD14 CD163 CD1D CD302 CD36 CD4 CD46 CD84 CD93 CEBPD CES1 CKAP4 CLEC12A CLEC4E CLMN COMT CPD CPEB4 CPSF2 CREB1 CREB5 CREG1 CRISPLD2 CSF2RB CSF3R CTBS CTSB CTSD CTSH CTSS CWC25 CXXC5 CYP1B1 DCP2 DDX60L DEF8 DENND1A DIAPH1 DIAPH2 DICER1 DMXL2 DOK3 DPYD DYNC1LI2 EAF1 EDEM3 EHD4 EIF4G1 EMB EMD EMILIN2 ENTPD1 EPB41L3 ETS2 EVI2B EVI5 EXOC3 F13A1 FAM133B FAM91A1 FAR1 FBXL5 FCAR FCGR2A FCN1 FGD4 FKBP5 FNDC3B FOSL2 FOXO3 FPR1 FURIN GABARAP GABARAPL1 GAS7 GASK1B GCA GIMAP4 GLT1D1 GM2A GNAQ GNB4 GPATCH2L GPCPD1 GSN H2AC20 H4C3 HBEGF HDLBP HGS HIF1A HK3 HMGXB4 HSPA5 HTT IGF2R IL13RA1 IL17RA IRAK3 IREB2 IRS2 ITGAM IVNS1ABP JDP2 KCTD12 KDM7A KIAA0319L KIF13A KLF10 KLHL24 LACTB LAMP2 LAT2 LBR LGALS3 LGALS8 LILRB3 LPAR6 LRP1 LRRK2 LTB4R LUC7L3 LYZ MAFB MAN2C1 MAP3K1 MAP3K3 MAP4K4 MAP7D1 MAPK14 MARCHF1 MARK3 MCL1 MCTP1 MDM2 MEGF9 MGST1 MICAL2 MKLN1 MLKL MNDA MPP1 MPP7 MS4A6A MT-ND1 MT-ND2 MT-ND3 MT-ND6 MTMR3 MXD1 MYADM MYH9 MYO5A MYO9B NACC2 NAIP NARS1 NBPF14 NBPF19 NCF2 NDUFA13 NFIL3 NFKB2 NHSL2 NIN NKIRAS2 NLRP12 NLRP3 NOTCH2 NRGN NUP214 OSCAR P2RX4 P2RX7 P2RY13 PADI4 PAFAH1B2 PARP8 PAXBP1 PCNX1 PDK4 PELI1 PEPD PER1 PHC2 PHF20L1 PHKB PIAS1 PKM PLAUR PLBD1 PLCB1 PLCB2 PLCG2 PLD3 PLEC PLEKHO2 PLIN2 PLIN3 PLK3 PLXDC2 POLK POLR2J3 PPFIA1 PPIF PRKAG2 PRKCD PTAFR PTAR1 PYGL QPCT RAB11FIP1 RAB27A RAB3D RAF1 RBM25 RBM47 RBM5 RBP7 RCBTB2 RETN RFLNB RILPL2 RLIM RNASE2 RNF144B RNPEP ROCK1 RREB1 RRP12 RRP7A S100A12 S100A8 S100A9 SAMSN1 SAP30 SCPEP1 SEMA4A SERTAD2 SGK1 SGK3 SHTN1 SIRPA SIRPB1 SKAP2 SLA SLC11A1 SLC12A6 SLC24A4 SLC25A37 SLC2A3 SLC43A2 SLC44A1 SLC71A2 SMARCD3 SNRNP70 SNX13 SNX29 SOAT1 SPAG9 SPECC1 SPG11 SPNS1 SPTLC2 STAB1 STX11 SULT1A1 SYK TACC3 TALDO1 TAOK1 TBC1D9 TCOF1 TET3 TFEC TGFBI THEMIS2 TIMP2 TKT TLE3 TLR2 TLR4 TM2D1 TMBIM4 TMEM127 TMEM154 TMEM170B TMEM205 TMEM91 TNFRSF1A TOM1 TPD52L2 TPM4 TREM1 TRIB1 TRPC4AP TRPS1 TSEN34 TTC7A TXNIP U2AF1 UBALD2 UBE2W UBR4 UBXN11 USP4 VCAN VCP VIM VMP1 VNN2 WASHC4 WDFY2 WDFY3 YIPF4 ZC3H18 ZDHHC20 ZDHHC7 ZFYVE16 ZMYM2 ZNF207 ZNF385A ZNF394 ZNF467 ZNF518A ZSWIM6

Column: 10875_2025_1961_MOESM7_ESM.xlsx-Non-classical_monocyte-gene; 10875_2025_1961_MOESM7_ESM.xlsx-Non-classical_monocyte-LYPD2
Genes (787): AAK1 ABI3 ABLIM1 ABRACL ACAA1 ACAA2 ACO2 ACOT9 ADA ADAP2 ADGRE1 ADGRE2 ADGRE5 ADISSP ADK AGPAT3 AIF1 ALDH16A1 AMPD2 ANXA4 AP1M1 AP2A1 APH1B APMAP APOBEC3A APOBEC3C APOBEC3G ARAP1 ARAP2 ARB2A ARHGAP1 ARHGAP15 ARHGAP25 ARHGAP27 ARID5B ARL4A ARL4C ARL6IP5 ARPC1A ARPC2 ARPC3 ARPC5L ARRB1 ASAH1 ATAD1 ATF7IP2 ATG3 ATM ATOSB ATP1A1 ATP1B3 BATF3 BAX BCAP29 BCL11B BCL2 BCL2A1 BID BIN1 BIN2 BIRC3 BLOC1S1 BLOC1S4 BLVRA BRD1 BTK BTN3A2 BTN3A3 C11orf21 C19orf38 C1QA C1orf56 C3AR1 C5AR1 C5AR2 C9orf78 CACUL1 CALHM2 CALHM6 CALM1 CALM2 CAMK1 CAMK1D CAMK4 CAP1 CAPZB CARD16 CASP1 CASP3 CASP8AP2 CBL CCDC12 CCDC66 CCDC88C CCDC90B CCDC91 CCL4 CCL5 CCM2 CCND2 CCNG2 CCSAP CCSER2 CCT3 CCT5 CD2 CD226 CD247 CD27 CD300A CD300LF CD3D CD3E CD3G CD47 CD48 CD52 CD6 CD68 CD69 CD7 CD79B CD81 CD8A CD8B CD96 CDC25B CDC42SE2 CDH23 CDK2AP2 CDK6 CDKN1C CDKN2D CEBPA CEBPB CEMIP2 CEP78 CERK CFAP97 CFD CHCHD10 CHORDC1 CHST15 CHST2 CIRBP CKB CKS1B CLDND1 CLEC2B CLEC2D CLIP4 CMC1 CMTM6 CNIH4 CNOT6L CNPPD1 CNST COIL COQ10B CORO1B COTL1 COX20 COX7B COXFA4 CSF1R CSK CST7 CSTB CTBP2 CTNNBL1 CTSC CTSL CTSW CUX1 CWF19L2 CX3CR1 CXCL16 CXCR4 CYFIP2 CYRIA CYTIP DAPK1 DDAH2 DDX24 DEDD2 DGKA DGLUCY DNAJB1 DNAJC19 DNASE1L1 DNASE2 DNPH1 DOCK10 DOCK5 DOK2 DRAP1 DSTN DTD1 DUSP2 DUSP5 DYNC1LI1 DYRK2 EAF2 EBP EHBP1L1 EHD1 EMC7 EML4 EMP3 ENY2 EPB41L3 EPSTI1 ERGIC1 ERGIC2 ERICH1 ESCO1 ESRRA ESYT1 ETS1 EVL EZR FAM107B FAM110A FAM117B FAM162A FAM32A FAM89B FBP1 FCER1G FCGR3A FCMR FGD2 FGFBP2 FNIP2 FOXO1 FOXP1 FTH1 FTL GABPB2 GALNT10 GBP1 GBP2 GBP4 GBP5 GCC2 GCH1 GIMAP7 GK5 GNG2 GNG5 GNLY GPBAR1 GPR155 GPR65 GPRIN3 GPS2 GRK3 GRK6 GYPC GZMA GZMH GZMM H1-3 H1-4 H2AZ1 HAGH HAX1 HCK HDAC1 HES4 HIGD2A HK1 HK3 HLA-DPA1 HLA-E HMOX1 HMOX2 HOPX HRH2 HSBP1 HSPA8 HSPB1 HSPH1 HYCC1 ICAM2 IDH2 IER5 IFI30 IFI35 IFIT2 IFIT3 IFITM2 IFITM3 IFNAR2 IKZF1 IKZF3 IL2RG IL32 IL7R ING2 ING4 INSIG1 IRAG2 IRF2 ISG15 ISG20 ITGA4 ITGAL ITGAX ITGB1 ITK ITM2A ITPK1 ITPKB IVD JADE1 JADE2 JAK1 JPT1 KDM1B KIAA0586 KIF2A KLF11 KLF12 KLF2 KLF3 KLRB1 KLRD1 KNOP1 KRAS KRR1 L3MBTL3 LAIR1 LAT LBH LCK LCP2 LDHB LEF1 LENG1 LEPROTL1 LFNG LGALS9 LILRA1 LILRA5 LILRB1 LILRB2 LIMD1 LIPA LMO2 LNPEP LPCAT2 LRRC25 LSM6 LST1 LTB LY6E LYAR LYL1 LYN LYPD2 LYSMD2 LYST M6PR MACF1 MAD1L1 MAFB MAGED2 MAL MAP3K1 MAP4 MAP4K2 MAPKAPK3 MARCKS MARCKSL1 MAST3 MBD2 MCOLN1 MCRIP2 MECP2 MED10 MED11 METRNL MFSD12 MGAT4A MICAL1 MIEN1 MIS18BP1 MLLT6 MMP24OS MOB2 MPC1 MPHOSPH8 MRPL13 MRPL18 MRPL27 MRPS26 MRPS31 MRPS35 MS4A4A MS4A7 MSN MT-ND6 MT2A MTHFD2 MTPN MTSS1 MYBL1 MYD88 MYL12B MYL6 MYO1G MYOF MZT1 MZT2A NAAA NAP1L1 NAP1L4 NCK2 NCOR2 NDUFA5 NDUFA6 NDUFAF3 NECAP2 NEDD9 NELFCD NEU1 NEURL1 NFAT5 NFE2L1 NFKBIZ NINJ1 NKG7 NKTR NOC2L NOL7 NOSIP NPAT NPC2 NR4A1 NSMCE3 NT5C NTAN1 NUB1 NUCB2 NUDT16 OAS1 OAZ2 OCIAD2 ODF2L OGDH OPTN OXNAD1 OXSR1 P2RX1 PABPC4 PAG1 PARP1 PBDC1 PBXIP1 PCGF5 PCSK7 PDCD5 PDCL3 PDE3B PDLIM5 PDP1 PECAM1 PFDN1 PFKL PFN1 PGK1 PHAX PHF19 PHTF2 PIEZO1 PIK3AP1 PIK3CG PIK3IP1 PIK3R1 PILRA PIP4K2A PITPNC1 PITPNM1 PKN1 PLAAT4 PLAC8 PLAGL2 PLEKHA1 PLEKHO2 PLXNB2 PLXNC1 PMVK PNPLA6 POLD4 POLR2C POLR3GL POMP POU2F2 PPCDC PPDPF PPM1F PPM1L PPM1N PPP1CA PPP2R5C PRDX1 PRDX2 PRDX4 PRELID1 PRF1 PRKACB PRKCH PRMT2 PRMT2IP PSAP PSIP1 PSMA4 PSMB8 PSMB9 PSMC2 PSMC4 PSME2 PSTPIP2 PTGER4 PTGES3 PTP4A2 PTP4A3 PTPN1 PTPN18 PTPN4 PTPN6 PTPRC PTPRJ PURA PYCARD PYHIN1 RAB10 RAB11FIP4 RAB29 RAB37 RAB8A RABEP1 RABGAP1L RAC2 RALB RAP1B RAP1GAP2 RAP2C RAPGEF1 RARA RASA3 RASAL3 RASGEF1B RASGRP1 RASGRP2 RASSF5 RBBP7 RBBP8 RBM28 RBM38 RBX1 RCAN3 RCN2 RELT REPS1 REXO2 RFK RFTN1 RGS19 RHOB RHOC RHOF RHOG RHOH RIPOR2 RNASET2 RNF126 RNF141 RNF144B RNF19A RNH1 RORA RPA3 RPS19 RPS27 RPS27L RPSA RRAS RRP1B RSRC1 RUNX3 RYBP S100A11 S1PR4 SAMD3 SAMD9L SAMSN1 SARAF SAT1 SAXO6 SCARB2 SCIMP SCLT1 SCRN1 SEC11C SEC14L1 SECTM1 SELENOW SELPLG SEPTIN1 SEPTIN6 SEPTIN7 SEPTIN9 SERPINA1 SERTAD3 SESN3 SFMBT2 SH2B3 SH2D3C SH3BP1 SH3BP2 SHPRH SIDT2 SIGLEC10 SKA2 SKAP1 SLC16A7 SLC1A5 SLC2A4RG SLC2A6 SLC31A2 SLC38A1 SLC44A2 SLC8A1 SLC9A9 SLFN5 SLIRP SMARCD1 SNAP29 SNAPC3 SNN SNRK SNRPB SNRPC SNRPN SNX18 SNX5 SNX9 SOD1 SP140L SPI1 SPN SPOCK2 SPRED1 SPTBN1 SRBD1 SRI SRSF7 SSBP4 SSNA1 ST3GAL5 ST6GAL1 STIM2 STIP1 STK10 STK17A STK40 STXBP2 SUN2 SVIL SVIP SWAP70 SYNE1 SYNE2 SYNGR2 SYNRG SYTL1 TADA3 TAF10 TAGLN TAOK3 TBC1D1 TBC1D10C TBC1D22A TBCB TBCC TBCD TBXAS1 TC2N TCF7 TCF7L2 TCIRG1 TENT5A TERF1 TES TESC TFDP2 TFRC THYN1 TIMP1 TLE4 TLE5 TM9SF4 TMA16 TMC6 TMC8 TMEM106B TMEM120B TMEM134 TMEM141 TMEM9B TMOD3 TMPO TNFRSF14 TNFRSF1B TNFSF10 TNIP2 TNRC6C TPM3 TPMT TPPP3 TPR TRADD TRAF3IP3 TRANK1 TRAPPC10 TRAPPC4 TRIM14 TSPAN14 TSPAN32 TSPYL2 TSR2 TSTD1 TTF1 TTYH3 TUBA1B TUBB TUT4 TUT7 TXK TZMP1 UBAC1 UBASH3B UBE2J1 UBE2L6 UBLCP1 UCHL3 UHMK1 ULK2 UNC119 UNC93B1 URI1 UTRN VAMP5 VASP VAV1 VMA22 VPS29 VPS35 VPS53 WARS1 WASF2 WASHC3 WDR1 WDR11 WSB1 XIAP YBX1 YIF1A YPEL2 YWHAH ZAP70 ZBTB20 ZBTB38 ZBTB4 ZBTB7A ZDHHC1 ZDHHC18 ZFAND5 ZNF217 ZNF593 ZNF622 ZNF703 ZNF706 ZNF830 ZNHIT3

Column: 10875_2025_1961_MOESM7_ESM.xlsx-Macrophage-gene
Genes (172): ACSL1 ADA2 ADAR AHR ALDH1A1 ANPEP AP5B1 APOBEC3A APOBR APOL6 AQP9 ARHGAP26 ARID5A BACH1 BLVRA BST2 CBR1 CCR1 CCR2 CD14 CD163 CD300E CDC42EP3 CIMAP1B CKAP4 CLEC4E CMPK2 CREG1 CTSD CUL1 DDX3Y DDX60L DENND1A DMXL2 DTX3L DUSP6 EGR1 EIF2AK2 EMILIN2 EPSTI1 FCGR1A FCGR2A FGL2 FPR1 GBP1 GBP2 GBP4 GIMAP8 GLT1D1 GLUL GM2A GNB4 HERC5 HPSE HSPA1A HSPA5 ICAM1 IFI16 IFI35 IFI44 IFI44L IFI6 IFIH1 IFIT2 IFIT3 IFITM3 IFNGR2 IL1RN IRF1 IRF7 IRF9 ISG15 JAK2 KIAA0319L LAP3 LGALS2 LGALS9 LRRK2 LY6E MAFB MARCKS MEFV MLKL MT-ATP8 MT2A MX1 MX2 NADK NAGK NAIP NAMPT NAPA NCF1 NEU1 NFAM1 NLRP3 NMI NRIP1 NT5C2 NT5C3A NUP62 OAS1 OAS2 OAS3 OGFRL1 P2RX4 P2RX7 PARP12 PARP14 PARP9 PELI1 PLCG2 PLEKHO1 PLEKHO2 PLK3 PLSCR1 PML PRKCD PTAFR RETN RGS2 RIGI RNF19B RNF213 RNF24 SAMD9 SAMD9L SCARB2 SCO2 SECTM1 SGK1 SHFL SHISA5 SIGLEC1 SIPA1L1 SIRPA SLC31A1 SMARCD3 SMCHD1 SP110 SPTLC2 SQOR SRGAP2 STAT1 STAT2 TAP1 TENT5A TET3 TFEC TLR2 TLR4 TMEM123 TMEM176A TMEM176B TNFSF10 TNFSF13B TOM1 TREM1 TRIM22 TRIM25 TYMP UBE2D1 UBE2L6 USP25 VCAN WARS1 WDFY3 XAF1 ZCCHC2 ZFP36L1 ZNF267 ZNFX1

Column: 10875_2025_1961_MOESM7_ESM.xlsx-Macrophage-SIGLEC1
Genes (171): ACSL1 ADA2 ADAR AHR ALDH1A1 ANPEP AP5B1 APOBEC3A APOBR APOL6 AQP9 ARHGAP26 ARID5A BACH1 BLVRA BST2 CBR1 CCR1 CCR2 CD14 CD163 CD300E CDC42EP3 CIMAP1B CKAP4 CLEC4E CMPK2 CREG1 CTSD CUL1 DDX3Y DDX60L DENND1A DMXL2 DTX3L DUSP6 EGR1 EIF2AK2 EMILIN2 EPSTI1 FCGR1A FCGR2A FGL2 FPR1 GBP1 GBP2 GBP4 GIMAP8 GLT1D1 GLUL GM2A GNB4 HERC5 HPSE HSPA1A HSPA5 ICAM1 IFI16 IFI35 IFI44 IFI44L IFI6 IFIH1 IFIT2 IFIT3 IFITM3 IFNGR2 IL1RN IRF1 IRF7 IRF9 ISG15 JAK2 KIAA0319L LAP3 LGALS2 LGALS9 LRRK2 LY6E MAFB MARCKS MEFV MLKL MT-ATP8 MT2A MX1 MX2 NADK NAGK NAIP NAMPT NAPA NCF1 NEU1 NFAM1 NLRP3 NMI NRIP1 NT5C2 NT5C3A NUP62 OAS1 OAS2 OAS3 OGFRL1 P2RX4 P2RX7 PARP12 PARP14 PARP9 PELI1 PLCG2 PLEKHO1 PLEKHO2 PLK3 PLSCR1 PML PRKCD PTAFR RETN RGS2 RIGI RNF19B RNF213 RNF24 SAMD9 SAMD9L SCARB2 SCO2 SECTM1 SGK1 SHFL SHISA5 SIPA1L1 SIRPA SLC31A1 SMARCD3 SMCHD1 SP110 SPTLC2 SQOR SRGAP2 STAT1 STAT2 TAP1 TENT5A TET3 TFEC TLR2 TLR4 TMEM123 TMEM176A TMEM176B TNFSF10 TNFSF13B TOM1 TREM1 TRIM22 TRIM25 TYMP UBE2D1 UBE2L6 USP25 VCAN WARS1 WDFY3 XAF1 ZCCHC2 ZFP36L1 ZNF267 ZNFX1

Column: 10875_2025_1961_MOESM7_ESM.xlsx-Inflammatory_macrophage-gene
Genes (107): ADAM15 AGTRAP ALDH1A1 ANKRD28 ARL5B ASGR1 ATF3 AZI2 BLVRB BNIP3L BST1 BTG2 C12orf57 CCL3 CD36 CD83 CD93 CDA CHMP1B CLEC4A CLEC4E CRTAP CSF3R CSRNP1 CSTA CTSD CXCL8 CYP1B1 DDX3Y DRC8 DUSP1 EGR1 FCAR FCGR1A FOS FOSB GABARAP GABARAPL1 GAPDH GPX1 HBEGF HNMT ID1 IER2 IER3 IL1B INPPL1 IRS2 JUN JUND KDM6B KLF10 KLF4 KLF6 LGALS2 LYZ MCL1 METTL9 MGST1 MID1IP1 MNDA MSRB1 NAMPT NCF1 NFE2 NFKBIA NFKBIZ NICOL1 NLRP3 NRGN PGD PHACTR1 PLXND1 PMAIP1 PNP POLR2L PPIF PPP1R15B QPCT QSOX1 RAB3D RBP7 RCBTB2 S100A12 S100A8 S100A9 SGK1 SLC44A1 SMARCD3 SOCS3 SOD2 STAB1 TAGAP TMEM107 TMEM176A TMEM176B TNFAIP3 TOM1 TREM1 TRIB1 TRMT1 VNN2 WDR74 YBX3 ZBED11 ZFP36 ZNF467

Column: 10875_2025_1961_MOESM7_ESM.xlsx-Inflammatory_macrophage-IL1B
Genes (106): ADAM15 AGTRAP ALDH1A1 ANKRD28 ARL5B ASGR1 ATF3 AZI2 BLVRB BNIP3L BST1 BTG2 C12orf57 CCL3 CD36 CD83 CD93 CDA CHMP1B CLEC4A CLEC4E CRTAP CSF3R CSRNP1 CSTA CTSD CXCL8 CYP1B1 DDX3Y DRC8 DUSP1 EGR1 FCAR FCGR1A FOS FOSB GABARAP GABARAPL1 GAPDH GPX1 HBEGF HNMT ID1 IER2 IER3 INPPL1 IRS2 JUN JUND KDM6B KLF10 KLF4 KLF6 LGALS2 LYZ MCL1 METTL9 MGST1 MID1IP1 MNDA MSRB1 NAMPT NCF1 NFE2 NFKBIA NFKBIZ NICOL1 NLRP3 NRGN PGD PHACTR1 PLXND1 PMAIP1 PNP POLR2L PPIF PPP1R15B QPCT QSOX1 RAB3D RBP7 RCBTB2 S100A12 S100A8 S100A9 SGK1 SLC44A1 SMARCD3 SOCS3 SOD2 STAB1 TAGAP TMEM107 TMEM176A TMEM176B TNFAIP3 TOM1 TREM1 TRIB1 TRMT1 VNN2 WDR74 YBX3 ZBED11 ZFP36 ZNF467
